Paper: PMC11229512 (part 2 of 3)
Source: Rummagene, which extracts columns of genes from supplementary tables. Genes are given as human symbols even where the study used another organism, and not in the table's order.

Column: 41467_2024_50011_MOESM6_ESM.xlsx-Diff_expression_mitoproteomes-Gene_name
Genes (1799): AAAS, AARS1, AARS2, AASS, ABAT, ABCB10, ABCB7, ABCB8, ABHD10, ABHD11, ABHD12, ABI1, ABI2, ABLIM1, ACAA1, ACAA2, ACAD9, ACADM, ACADS, ACADSB, ACADVL, ACAT1, ACLY, ACO2, ACOT13, ACOT2, ACOT7, ACOT9, ACOX1, ACP1, ACP2, ACP6, ACSF2, ACSF3, ACSL1, ACSL3, ACSL4, ACSS1, ACSS3, ACTB, ACTC1, ACTN1, ACTN4, ACTR1A, ADAMTS1, ADD1, ADD2, ADD3, ADH5, ADRM1, AFDN, AFG3L2, AGA, AGAP3, AGK, AGPS, AHCY, AHNAK, AHSG, AIFM1, AIMP1, AK2, AK3, AK4, AKAP1, AKAP12, AKR7A2, ALAS1, ALB, ALDH18A1, ALDH1B1, ALDH2, ALDH4A1, ALDH5A1, ALDH6A1, ALDH7A1, ALDH9A1, ALDOA, ALG1, ALKBH7, ALYREF, ANKLE2, ANXA11, ANXA2, ANXA4, ANXA6, AP2A1, AP2B1, AP2M1, APMAP, APOE, APOH, APOL2, APOO, APOOL, APP, APRT, ARG2, ARHGDIA, ARLN, ARMC1, ARMC10, ARMCX2, ARPC4-TTLL3, ARPC5, ARPC5L, ARRDC4, ARSB, ASNS, ASPH, ATAD1, ATAD3A, ATAD3B, ATIC, ATP1A1, ATP1B3, ATP2A2, ATP2B1, ATP5F1A, ATP5F1B, ATP5F1C, ATP5F1D, ATP5F1E, ATP5IF1, ATP5ME, ATP5MF, ATP5MF-PTCD1, ATP5MG, ATP5MJ, ATP5MK, ATP5PB, ATP5PD, ATP5PF, ATP5PO, ATP6AP1, ATP6V1A, ATP6V1B2, ATP6V1D, ATP6V1E1, ATP6V1F, ATP6V1G1, ATPAF1, ATXN2L, AUH, AUP1, AURKAIP1, B2M, B3GAT3, BAG2, BAIAP2, BAIAP2L1, BANF1, BASP1, BAX, BBC3, BCAM, BCAP31, BCAT2, BCKDK, BCL2L11, BCL2L2, BET1L, BID, BMP2K, BNIP1, BOLA1, BOLA2, BORCS7, BPHL, BPNT1, BRIX1, BRK1, BSG, BSN, BTF3L4, BTN2A1, C15orf61, C1QBP, C1orf21, C8orf82, CACYBP, CAD, CADM1, CALD1, CALM2, CALR, CALU, CAMLG, CANX, CAPRIN1, CAPZA1, CAPZB, CARS2, CASK, CAST, CAT, CAVIN1, CBR1, CBR4, CBX3, CC2D1A, CCDC124, CCDC127, CCDC154, CCDC47, CCDC50, CCDC51, CCNB2, CCT2, CCT3, CCT4, CCT5, CCT6A, CCT7, CCT8, CD2AP, CD320, CD44, CD59, CD99, CD99L2, CDC42, CDC42BPB, CDC42EP1, CDH2, CDK5RAP1, CDK5RAP2, CDKN2A, CEBPZOS, CENPF, CEP128, CEP131, CEP170, CEP41, CFAP65, CFAP74, CFL1, CGN, CHCHD1, CHCHD10, CHCHD2, CHCHD3, CHCHD4, CHCHD5, CHCHD6, CHCHD7, CHD4, CHDH, CHID1, CHMP1B, CHMP2A, CHMP2B, CHMP4B, CHMP5, CHMP6, CHPT1, CHST11, CHTOP, CIRBP, CISD1, CISD3, CKAP4, CKAP5, CKB, CKMT1A, CLCC1, CLIC4, CLPB, CLPP, CLPTM1, CLPX, CLTA, CLTB, CLTC, CLYBL, CMC1, CMC2, CMC4, CMTM7, CMTM8, CNBP, CNN2, CNN3, CNNM4, CNP, CNPY2, CNPY3, CNPY4, COA1, COA3, COA4, COA6, COA7, COASY, COL14A1, COLEC12, COLGALT1, COMT, COMTD1, COPA, COQ5, COQ6, COQ7, COQ8A, COQ8B, COQ9, CORO1B, CORO1C, COX16, COX17, COX19, COX20, COX4I1, COX5A, COX5B, COX6A1, COX6B1, COX6C, COX7A2, COX7A2L, COX7B, COX7C, COX8A, COXFA4, CPD, CPNE1, CPOX, CPPED1, CPSF6, CPT1A, CPT2, CPVL, CREG1, CRELD1, CROCC, CRYZ, CS, CSDE1, CSNK1E, CSRP2, CTNNA1, CTNNB1, CTNND1, CTSB, CTSC, CTSD, CTSZ, CTTN, CUX1, CYB5B, CYB5R1, CYB5R3, CYBRD1, CYC1, CYCS, CYFIP2, CYP51A1, D2HGDH, DAG1, DAP, DAP3, DARS1, DARS2, DBN1, DBNL, DBT, DCTN2, DCXR, DDAH1, DDOST, DDRGK1, DDX17, DDX20, DDX21, DDX28, DDX39B, DDX3X, DDX46, DDX5, DELE1, DGLUCY, DHCR7, DHODH, DHRS4, DHTKD1, DHX30, DHX9, DIABLO, DLAT, DLD, DLG1, DLG3, DLST, DMAC2, DNAJA1, DNAJA3, DNAJB1, DNAJB11, DNAJB12, DNAJC10, DNAJC11, DNAJC19, DNASE2, DNLZ, DOCK7, DPM1, DPY30, DPYSL2, DPYSL3, DPYSL5, DSG2, DSP, DSTN, DTD1, DTNA, DTYMK, DUT, DYNC1H1, DYNC1I2, DYNC1LI2, DYNLRB2, EARS2, EBP, ECH1, ECHS1, ECI1, ECI2, ECSIT, EDC4, EEF1A1, EEF1B2, EEF1D, EEF1G, EEF2, EFHD1, EFHD2, EGFR, EHD4, EIF2AK2, EIF2S1, EIF3A, EIF3B, EIF3CL, EIF3D, EIF3I, EIF3K, EIF4A1, EIF4A3, EIF4B, EIF4EBP1, EIF4G1, EIF4H, EIF5A2, EIF5B, ELAC2, ELAVL1, EMC1, EMC10, EMC2, EMC4, EMC7, EMC8, EMD, ENAH, ENDOG, ENO1, EPB41, EPB41L2, EPB41L3, EPCAM, EPDR1, EPHA2, EPHB4, EPHX1, EPRS1, EPS15L1, ERAL1, ERBIN, ERH, ERLEC1, ERLIN2, ERMP1, ERO1A, ERP29, ERP44, ESYT1, ESYT2, ETF1, ETFA, ETFB, ETFDH, ETHE1, EXD2, EXOC3, EXOC4, EXOC6B, EXOC8, EZR, FAHD1, FAHD2A, FAM162A, FAM185A, FAM241B, FAM3C, FAM50A, FARP1, FARSA, FARSB, FASN, FASTKD4, FASTKD5, FAT3, FAU, FBL, FBN2, FDFT1, FDX1, FDX2, FDXR, FECH, FH, FHIT, FKBP10, FKBP15, FKBP1A, FKBP2, FKBP4, FKBP8, FKBP9, FKRP, FLNA, FLNB, FLOT1, FLOT2, FLVCR1, FMC1, FMN2, FMR1, FUBP3, FUNDC2, FXN, FXR2, G3BP1, G6PD, GAA, GADD45GIP1, GALNT2, GALNT7, GAN, GANAB, GAPDH, GART, GCDH, GCN1, GCSH, GDAP1, GDI1, GDI2, GFER, GFM1, GFM2, GGH, GHITM, GIPC1, GK, GLA, GLDC, GLE1, GLG1, GLIPR2, GLO1, GLRX2, GLRX5, GLS, GLUD1, GNAI3, GNAS, GNB1, GNB2, GNG10, GNG12, GNG2, GNG4, GNG5, GNG7, GNS, GOLGA2, GOLGA5, GOLGB1, GOLIM4, GOLM1, GOLM2, GOSR1, GOT2, GPC4, GPC6, GPD2, GPI, GPRIN1, GPT2, GPX1, GRAMD1A, GRB2, GRHPR, GRN, GRPEL1, GRPEL2, GRSF1, GSK3A, GSK3B, GSPT1, GSR, GSTK1, GSTO1, GSTZ1, GTPBP10, GTPBP3, GTPBP6, GUK1, H1-0, H1-2, H1-4, H2AC6, H2AZ1, H2BC1, H2BC12, H2BC17, H2BC26, H2BC5, H3-7, H3C15, H4C1, HACD3, HACL1, HACL2, HADH, HADHA, HADHB, HAGH, HARS2, HAX1, HBA2, HBB, HCCS, HDDC2, HDHD3, HDHD5, HDLBP, HEBP1, HERC2, HEXB, HIBADH, HIBCH, HIGD2A, HINT1, HINT2, HINT3, HIP1, HIP1R, HK1, HK2, HLA-A, HLA-B, HLA-C, HMGB2, HMOX2, HNRNPA0, HNRNPA1, HNRNPA2B1, HNRNPA3, HNRNPC, HNRNPD, HNRNPDL, HNRNPF, HNRNPH1, HNRNPH3, HNRNPK, HNRNPL, HNRNPM, HNRNPR, HNRNPU, HP1BP3, HPRT1, HPSE, HS2ST1, HSCB, HSD17B10, HSD17B4, HSD17B8, HSDL2, HSP90AA1, HSP90AB1, HSP90B1, HSPA1B, HSPA4, HSPA5, HSPA8, HSPA9, HSPB1, HSPD1, HSPE1, HTRA2, HYOU1, IARS2, IBA57, IDH2, IDH3A, IDH3B, IDH3G, IGF1R, IGF2BP1, IGF2BP2, IGF2BP3, IGSF8, IKBIP, ILF2, ILF3, ILK, IMMP2L, IMMT, IMPDH2, INA, IQGAP1, IRAK1, IRS4, ISCA1, ISCA2, ISCU, ISOC2, ITGA6, ITGB1, ITIH3, ITPR3, ITPRID2, ITSN1, IVD, JAGN1, JPH1, JPT1, JPT2, JUP, KARS1, KDM3B, KGD4, KHDRBS1, KHSRP, KIAA1191, KIAA2013, KIF1B, KIF23, KIF2A, KIF4A, KIF5B, KIRREL1, KLC2, KPNA2, KPNA3, KPNA4, KPNA6, KPNB1, KRAS, KRT1, KRT10, KRT18, KRT19, KRT2, KRT5, KRT6A, KRT8, KRT9, KTN1, KYAT3, L2HGDH, LACTB, LAMA3, LAMA5, LAMB1, LAMC1, LAMP1, LAMP2, LAMTOR1, LAMTOR4, LAP3, LARP6, LARS1, LARS2, LBR, LCP1, LDHA, LDHB, LEMD2, LETM1, LGALS3BP, LGMN, LIMA1, LIN7C, LLGL1, LMAN1, LMAN2, LMNA, LMNB1, LMNB2, LMO7, LNPK, LOC102724023, LOC102724594, LONP1, LPCAT1, LRCH4, LRFN1, LRPAP1, LRPPRC, LRRC47, LRRC59, LSAMP, LSM12, LSM14A, LSM3, LSR, LSS, LTF, LUC7L2, LUZP1, LYPLAL1, LYRM1, LYRM2, LYRM4, LYRM7, MACF1, MACROD1, MACROH2A1, MAGED2, MAIP1, MAN1A1, MAN2B1, MANF, MAOA, MAP1B, MAP4, MAP4K4, MAP7D1, MAPK3, MAPRE1, MARCKS, MARCKSL1, MARK3, MARS2, MARVELD3, MATR3, MAVS, MBLAC2, MBNL1, MCAM, MCAT, MCCC1, MCCC2, MCEE, MCL1, MCM2, MCM3, MCM6, MCRIP2, MDH1, MDH2, ME2, MECR, MEGF8, MESD, METTL15, METTL17, MFF, MFN2, MGME1, MIA3, MICOS10, MICOS13, MICU1, MICU2, MIEF1, MIF, MIMS2, MIPEP, MIX23, MLEC, MMAB, MMGT1, MMUT, MOGS, MPP1, MPP2, MPP7, MPRIP, MPST, MPZL1, MRE11, MRM1, MRM2, MRM3, MRPL1, MRPL10, MRPL11, MRPL12, MRPL13, MRPL14, MRPL15, MRPL16, MRPL17, MRPL18, MRPL19, MRPL2, MRPL20, MRPL21, MRPL22, MRPL23, MRPL24, MRPL27, MRPL28, MRPL3, MRPL30, MRPL32, MRPL33, MRPL34, MRPL35, MRPL36, MRPL37, MRPL38, MRPL39, MRPL4, MRPL40, MRPL41, MRPL42, MRPL43, MRPL44, MRPL45, MRPL46, MRPL47, MRPL48, MRPL49, MRPL50, MRPL51, MRPL52, MRPL53, MRPL55, MRPL57, MRPL58, MRPL9, MRPS10, MRPS11, MRPS12, MRPS14, MRPS15, MRPS16, MRPS17, MRPS18A, MRPS18B, MRPS18C, MRPS2, MRPS21, MRPS22, MRPS23, MRPS24, MRPS25, MRPS26, MRPS27, MRPS28, MRPS30, MRPS31, MRPS33, MRPS34, MRPS35, MRPS5, MRPS6, MRPS7, MRPS9, MRRF, MSN, MSRB2, MT-ATP8, MT-CO2, MTCH1, MTCH2, MTDH, MTERF3, MTERF4, MTFP1, MTFR1, MTFR1L, MTFR2, MTHFD1, MTHFD1L, MTHFD2, MTHFS, MTIF2, MTIF3, MTNAP1, MTPAP, MTRF1, MTRF1L, MTX1, MTX2, MTX3, MYDGF, MYH10, MYH14, MYH9, MYL12A, MYL6, MYO18A, MYO1B, MYO1C, MYO1D, MYO6, NAA10, NACA, NADK2, NAGLU, NAP1L1, NAPG, NARS2, NASP, NAT14, NCAM1, NCBP2AS2, NCLN, NDC1, NDRG1, NDRG3, NDUFA1, NDUFA10, NDUFA12, NDUFA13, NDUFA2, NDUFA3, NDUFA5, NDUFA6, NDUFA7, NDUFA8, NDUFA9, NDUFAF1, NDUFAF2, NDUFAF3, NDUFAF4, NDUFAF7, NDUFAF8, NDUFB1, NDUFB10, NDUFB11, NDUFB2, NDUFB3, NDUFB4, NDUFB6, NDUFB7, NDUFB8, NDUFB9, NDUFC2-KCTD14, NDUFS1, NDUFS2, NDUFS3, NDUFS4, NDUFS5, NDUFS6, NDUFS7, NDUFS8, NDUFV1, NDUFV2, NDUFV3, NECTIN2, NEFL, NENF, NEO1, NEU1, NFS1, NFU1, NHERF1, NHERF2, NHSL3, NID1, NIPSNAP1, NIPSNAP2, NIPSNAP3A, NLN, NLRP13, NLRX1, NME2, NME4, NME6, NNT, NOB1, NOMO1, NONO, NPM1, NPTN, NRAP, NSDHL, NSF, NSUN2, NSUN4, NT5C3A, NT5DC2, NTPCR, NUCB1, NUCB2, NUCLEOLIN, NUDC, NUDCD2, NUDT19, NUDT8, NUDT9, NUMA1, NUMB, NUP107, NUP133, NUP153, NUP155, NUP205, NUP210, NUP214, NUP35, NUP42, NUP54, NUP58, NUP62, NUP85, NUP88, NUP93, NUP98, OAT, OCIAD1, OCIAD2, OCLN, ODF2, OGDH, OPA1, OPA3, OSBPL8, OXA1L, OXCT1, OXLD1, OXNAD1, OXSR1, P3H1, P4HA1, P4HA2, P4HB, PA2G4, PABPC1, PABPC4, PACSIN2, PACSIN3, PAFAH1B3, PAICS, PAK4, PALM2AKAP2, PAM16, PARD3, PARD6G, PARK7, PARP1, PAWR, PBK, PC, PCBP1, PCBP2, PCCA, PCCB, PCK2, PCM1, PCMT1, PCNA, PCNT, PCYOX1, PDAP1, PDCD10, PDCD5, PDCD6IP, PDE12, PDF, PDHA1, PDHB, PDHX, PDIA3, PDIA4, PDIA5, PDIA6, PDK3, PDLIM1, PDLIM5, PDLIM7, PDP1, PDPR, PEBP1, PENK, PET100, PET117, PEX11B, PEX14, PEX16, PFDN1, PFDN2, PFDN6, PFKP, PFN1, PFN2, PGAM1, PGAM5, PGD, PGK1, PGM3, PGRMC1, PGRMC2, PHACTR4, PHB1, PHB2, PHGDH, PIGBOS1, PIN4, PIP4K2A, PISD, PITRM1, PKM, PKMYT1, PKN2, PKP2, PKP4, PLBD2, PLD3, PLEC, PLEKHA7, PLGRKT, PLIN3, PLK1, PLOD1, PLOD2, PLOD3, PLP2, PLPBP, PLPP6, PLS3, PLXNA1, PLXNB2, PMPCA, PMPCB, PNPT1, POC5, POGLUT3, POLB, POLDIP2, POLE, POLG, POLR2E, POLRMT, POM121C, POR, PPA1, PPA2, PPDPF, PPIA, PPIB, PPID, PPIF, PPOX, PPP1CA, PPP1R12A, PPP1R12C, PPP1R18, PPP2R1A, PPP5C, PPT1, PPTC7, PRCP, PRDX1, PRDX2, PRDX3, PRDX4, PRDX5, PRDX6, PREB, PRKAR1A, PRKAR2A, PRKCA, PRKCSH, PRKDC, PRMT5, PRRC2A, PRRC2C, PSAP, PSAT1, PSIP1, PSMA1, PSMA5, PSMA6, PSMB6, PSMC2, PSMC3, PSMC4, PSMC5, PSMD11, PSMD12, PSMD6, PSMD9, PTBP1, PTCD3, PTDSS2, PTGES2, PTGES3, PTGFRN, PTGR3, PTK7, PTMA, PTPN1, PTPN11, PTRH2, PUS1, PVR, PYCR1, PYCR2, QDPR, QSOX2, QTRT1, RAB10, RAB11A, RAB11FIP1, RAB12, RAB13, RAB1A, RAB1B, RAB21, RAB23, RAB5A, RAB5B, RAB5C, RAB6A, RAB7A, RABAC1, RABEP2, RABL3, RAC1, RAC3, RACGAP1, RACK1, RAD50, RAE1, RAI14, RALA, RAN, RANBP1, RANBP2, RANGAP1, RAP1B, RARS2, RBM14, RBM3, RBM4, RBMX, RCC1L, RCN1, RDH11, RDH13, RDH14, RDX, RECQL, RELL1, RETREG3, REXO2, RHOA, RHOB, RHOG, RHOT1, RHOT2, RIDA, RMDN1, RMDN3, RNASET2, ROMO1, RPIA, RPL10, RPL10A, RPL11, RPL12, RPL13, RPL13A, RPL14, RPL15, RPL17, RPL18, RPL18A, RPL19, RPL21, RPL22, RPL23, RPL23A, RPL24, RPL26L1, RPL27, RPL27A, RPL28, RPL29, RPL3, RPL30, RPL31, RPL32, RPL34, RPL35, RPL35A, RPL36, RPL36A, RPL37A, RPL38, RPL39, RPL4, RPL5, RPL6, RPL7, RPL7A, RPL8, RPL9, RPLP0, RPLP1, RPLP2, RPN1, RPN2, RPS10, RPS11, RPS12, RPS13, RPS14, RPS15A, RPS16, RPS17, RPS18, RPS19, RPS2, RPS20, RPS21, RPS23, RPS24, RPS25, RPS26, RPS27A, RPS27L, RPS28, RPS29, RPS3, RPS3A, RPS4X, RPS5, RPS6, RPS6KA3, RPS7, RPS8, RPS9, RPSA, RPUSD3, RRAS, RRBP1, RRP12, RTCB, RTN4IP1, RUVBL1, RUVBL2, RYR1, S100A11, SACM1L, SAMM50, SARS2, SCAMP1, SCAMP2, SCAMP3, SCAP, SCCPDH, SCFD1, SCO1, SCO2, SCP2, SCPEP1, SCRIB, SCRN1, SCUBE1, SDF2, SDF2L1, SDF4, SDHA, SDHAF1, SDHAF2, SDHAF3, SDHAF4, SDHB, SDR39U1, SEC16A, SEC22B, SEC23A, SEC24B, SEC24C, SEC61B, SEC62, SELENOO, SERBP1, SERPINH1, SETSIP, SFPQ, SFT2D3, SFXN1, SFXN2, SFXN3, SFXN4, SGSH, SGTA, SGTB, SH3GL1, SH3GLB1, SH3GLB2, SHMT2, SIRT5, SLC12A2, SLC16A1, SLC1A5, SLC25A1, SLC25A11, SLC25A12, SLC25A13, SLC25A21, SLC25A24, SLC25A3, SLC25A4, SLC25A46, SLC25A5, SLC25A6, SLC26A2, SLC27A4, SLC30A1, SLC30A9, SLC35A4, SLC39A10, SLC3A2, SLC4A7, SLC7A1, SLC7A5, SLIRP, SLMAP, SMC1A, SMC2, SMC3, SMIM10L1, SMIM13, SMIM20, SNAP23, SNAP29, SND1, SNRNP70, SNRPA1, SNRPD1, SNRPD2, SNRPD3, SNRPN, SNTB1, SNTB2, SNX12, SNX2, SNX3, SNX5, SNX6, SOD1, SOD2, SPAG9, SPART, SPCS2, SPINT2, SPPL2A, SPRY3, SPRYD4, SPTAN1, SPTBN1, SPTBN2, SQOR, SRM, SRP14, SRP54, SRP9, SRPK1, SRPRA, SRPRB, SRRM2, SRRT, SRSF2, SRSF3, SRSF5, SRSF7, SRSF9, SSBP1, SSR2, SSR4, STARD7, STIM1, STIP1, STK24, STMN1, STOM, STOML2, STT3A, STT3B, STUB1, STX17, STX4, STX7, STXBP1, STXBP2, STXBP3, SUCLA2, SUCLG1, SUCLG2, SUGT1, SUMF2, SUMO1, SUPV3L1, SURF1, SUSD5, SVIL, SYNCRIP, SYNGR2, SYNJ2BP-COX16, TACO1, TAGLN2, TAMM41, TAP1, TAP2, TAPBP, TARS1, TARS2, TBCA, TBCB, TBL2, TCOF1, TCP1, TDRKH, TECR, TES, TEX264, TFAM, TFB1M, TFG, TFRC, THEM4, THEM6, THNSL1, TIMCC, TIMM10, TIMM10B, TIMM13, TIMM17B, TIMM23, TIMM29, TIMM44, TIMM50, TIMM8A, TIMM8B, TIMM9, TIMMDC1, TJP1, TJP2, TKFC, TKT, TLN1, TM9SF3, TMCO1, TMED10, TMED7-TICAM2, TMED9, TMEM109, TMEM11, TMEM126A, TMEM160, TMEM177, TMEM245, TMEM263, TMEM43, TMEM65, TMEM9, TMLHE, TMOD3, TMPO, TMSB10, TMTC3, TMUB1, TMX1, TMX3, TOMM20, TOMM22, TOMM34, TOMM40, TOMM5, TOMM6, TOMM7, TOMM70, TOP3A, TOR1AIP1, TP53, TPD52L2, TPI1, TPM1, TPM3, TPM4, TPP1, TRA2B, TRABD, TRAP1, TRIAP1, TRIM28, TRIP6, TRMT1, TRMT10C, TRMT112, TRMT61B, TRUB1, TSFM, TSPAN3, TST, TSTD1, TTC19, TUBA1B, TUBB, TUBB2B, TUBB4A, TUBB4B, TUBB6, TUFM, TWF1, TXN2, TXNDC12, TXNDC5, TXNRD2, TYSND1, UBA1, UBA2, UBA52, UBAP2L, UBE2J2, UBE2M, UBE2V1, UBE2V2, UBQLN1, UBQLN2, UBXN4, UCHL1, UFL1, UGGT1, UNC13B, UQCC2, UQCC6, UQCRB, UQCRC1, UQCRC2, UQCRFS1, UQCRH, UQCRQ, UTRN, UXS1, VAMP3, VAMP8, VAPA, VAPB, VARS1, VARS2, VAT1, VBP1, VCL, VCP, VDAC1, VDAC2, VDAC3, VIM, VPS4B, VTA1, VTN, VWA8, WARS1, WARS2, WDR1, WDR5, XPNPEP3, XRCC5, XRCC6, XRN2, YARS1, YARS2, YBEY, YBX1, YIF1A, YIPF3, YIPF5, YME1L1, YWHAB, YWHAE, YWHAG, YWHAH, YWHAQ, YWHAZ, ZC3HAV1, ZFPL1, ZYX

Column: 41467_2024_50011_MOESM6_ESM.xlsx-LFQ_intensities-Gene_name
Genes (1808): AAAS, AARS1, AARS2, AASS, ABAT, ABCB10, ABCB7, ABCB8, ABHD10, ABHD11, ABHD12, ABI1, ABI2, ABLIM1, ACAA1, ACAA2, ACAD9, ACADM, ACADS, ACADSB, ACADVL, ACAT1, ACLY, ACO2, ACOT13, ACOT2, ACOT7, ACOT9, ACOX1, ACP1, ACP2, ACP6, ACSF2, ACSF3, ACSL1, ACSL3, ACSL4, ACSS1, ACSS3, ACTB, ACTC1, ACTN1, ACTN4, ACTR1A, ADAMTS1, ADD1, ADD2, ADD3, ADH5, ADRM1, AFDN, AFG3L2, AGA, AGAP3, AGK, AGPS, AHCY, AHNAK, AHSG, AIFM1, AIMP1, AK2, AK3, AK4, AKAP1, AKAP12, AKR7A2, ALAS1, ALB, ALDH18A1, ALDH1B1, ALDH2, ALDH4A1, ALDH5A1, ALDH6A1, ALDH7A1, ALDH9A1, ALDOA, ALG1, ALKBH7, ALYREF, ANKLE2, ANXA11, ANXA2, ANXA4, ANXA6, AP2A1, AP2B1, AP2M1, APMAP, APOE, APOH, APOL2, APOO, APOOL, APP, APRT, ARG2, ARHGDIA, ARLN, ARMC1, ARMC10, ARMCX2, ARPC4-TTLL3, ARPC5, ARPC5L, ARRDC4, ARSB, ASNS, ASPH, ATAD1, ATAD3A, ATAD3B, ATIC, ATP1A1, ATP1B3, ATP2A2, ATP2B1, ATP5F1A, ATP5F1B, ATP5F1C, ATP5F1D, ATP5F1E, ATP5IF1, ATP5ME, ATP5MF, ATP5MF-PTCD1, ATP5MG, ATP5MJ, ATP5MK, ATP5PB, ATP5PD, ATP5PF, ATP5PO, ATP6AP1, ATP6V1A, ATP6V1B2, ATP6V1D, ATP6V1E1, ATP6V1F, ATP6V1G1, ATPAF1, ATXN2L, AUH, AUP1, AURKAIP1, B2M, B3GAT3, BAG2, BAIAP2, BAIAP2L1, BANF1, BASP1, BAX, BBC3, BCAM, BCAP31, BCAT2, BCKDK, BCL2L11, BCL2L2, BET1L, BID, BMP2K, BNIP1, BOLA1, BOLA2, BORCS7, BPHL, BPNT1, BRIX1, BRK1, BSG, BSN, BTF3L4, BTN2A1, C15orf61, C1QBP, C1orf21, C8orf82, CACYBP, CAD, CADM1, CALD1, CALM2, CALR, CALU, CAMLG, CANX, CAPRIN1, CAPZA1, CAPZB, CARS2, CASK, CAST, CAT, CAVIN1, CBR1, CBR4, CBX3, CC2D1A, CCDC124, CCDC127, CCDC154, CCDC47, CCDC50, CCDC51, CCNB2, CCT2, CCT3, CCT4, CCT5, CCT6A, CCT7, CCT8, CD2AP, CD320, CD44, CD59, CD99, CD99L2, CDC42, CDC42BPB, CDC42EP1, CDH2, CDK5RAP1, CDK5RAP2, CDKN2A, CEBPZOS, CENPF, CEP128, CEP131, CEP170, CEP41, CFAP65, CFAP74, CFL1, CGN, CHCHD1, CHCHD10, CHCHD2, CHCHD3, CHCHD4, CHCHD5, CHCHD6, CHCHD7, CHD4, CHDH, CHID1, CHMP1B, CHMP2A, CHMP2B, CHMP4B, CHMP5, CHMP6, CHPT1, CHST11, CHTOP, CIRBP, CISD1, CISD3, CKAP4, CKAP5, CKB, CKMT1A, CLCC1, CLIC4, CLPB, CLPP, CLPTM1, CLPX, CLTA, CLTB, CLTC, CLYBL, CMC1, CMC2, CMC4, CMTM7, CMTM8, CNBP, CNN2, CNN3, CNNM4, CNP, CNPY2, CNPY3, CNPY4, COA1, COA3, COA4, COA6, COA7, COASY, COL14A1, COLEC12, COLGALT1, COMT, COMTD1, COPA, COQ5, COQ6, COQ7, COQ8A, COQ8B, COQ9, CORO1B, CORO1C, COX16, COX17, COX19, COX20, COX4I1, COX5A, COX5B, COX6A1, COX6B1, COX6C, COX7A2, COX7A2L, COX7B, COX7C, COX8A, COXFA4, CPD, CPNE1, CPOX, CPPED1, CPSF6, CPT1A, CPT2, CPVL, CREG1, CRELD1, CROCC, CRYZ, CS, CSDE1, CSNK1E, CSRP2, CTNNA1, CTNNB1, CTNND1, CTSB, CTSC, CTSD, CTSZ, CTTN, CUX1, CYB5B, CYB5R1, CYB5R3, CYBRD1, CYC1, CYCS, CYFIP2, CYP51A1, D2HGDH, DAG1, DAP, DAP3, DARS1, DARS2, DBN1, DBNL, DBT, DCTN2, DCXR, DDAH1, DDOST, DDRGK1, DDX17, DDX20, DDX21, DDX28, DDX39B, DDX3X, DDX46, DDX5, DELE1, DGLUCY, DHCR7, DHODH, DHRS4, DHTKD1, DHX30, DHX9, DIABLO, DLAT, DLD, DLG1, DLG3, DLST, DMAC2, DNAJA1, DNAJA3, DNAJB1, DNAJB11, DNAJB12, DNAJC10, DNAJC11, DNAJC19, DNASE2, DNLZ, DOCK7, DPM1, DPY30, DPYSL2, DPYSL3, DPYSL5, DSG2, DSP, DSTN, DTD1, DTNA, DTYMK, DUT, DYNC1H1, DYNC1I2, DYNC1LI2, DYNLRB2, EARS2, EBP, ECH1, ECHS1, ECI1, ECI2, ECSIT, EDC4, EEF1A1, EEF1B2, EEF1D, EEF1G, EEF2, EFHD1, EFHD2, EGFR, EHD4, EIF2AK2, EIF2S1, EIF3A, EIF3B, EIF3CL, EIF3D, EIF3I, EIF3K, EIF4A1, EIF4A3, EIF4B, EIF4EBP1, EIF4G1, EIF4H, EIF5A2, EIF5B, ELAC2, ELAVL1, EMC1, EMC10, EMC2, EMC4, EMC7, EMC8, EMD, ENAH, ENDOG, ENO1, EPB41, EPB41L2, EPB41L3, EPCAM, EPDR1, EPHA2, EPHB4, EPHX1, EPRS1, EPS15L1, ERAL1, ERBIN, ERH, ERLEC1, ERLIN2, ERMP1, ERO1A, ERP29, ERP44, ESYT1, ESYT2, ETF1, ETFA, ETFB, ETFDH, ETHE1, EXD2, EXOC3, EXOC4, EXOC6B, EXOC8, EZR, FAHD1, FAHD2A, FAM162A, FAM185A, FAM241B, FAM3C, FAM50A, FARP1, FARSA, FARSB, FASN, FASTKD4, FASTKD5, FAT3, FAU, FBL, FBN2, FDFT1, FDX1, FDX2, FDXR, FECH, FH, FHIT, FKBP10, FKBP15, FKBP1A, FKBP2, FKBP4, FKBP8, FKBP9, FKRP, FLNA, FLNB, FLOT1, FLOT2, FLVCR1, FMC1, FMN2, FMR1, FUBP3, FUNDC2, FXN, FXR2, G3BP1, G6PD, GAA, GADD45GIP1, GALNT2, GALNT7, GAN, GANAB, GAPDH, GART, GCDH, GCN1, GCSH, GDAP1, GDI1, GDI2, GFER, GFM1, GFM2, GGH, GHITM, GIPC1, GK, GLA, GLDC, GLE1, GLG1, GLIPR2, GLO1, GLRX2, GLRX5, GLS, GLUD1, GNAI3, GNAS, GNB1, GNB2, GNG10, GNG12, GNG2, GNG4, GNG5, GNG7, GNS, GOLGA2, GOLGA5, GOLGB1, GOLIM4, GOLM1, GOLM2, GOSR1, GOT2, GPC4, GPC6, GPD2, GPI, GPRIN1, GPT2, GPX1, GRAMD1A, GRB2, GRHPR, GRN, GRPEL1, GRPEL2, GRSF1, GSK3A, GSK3B, GSPT1, GSR, GSTK1, GSTO1, GSTZ1, GTPBP10, GTPBP3, GTPBP6, GUK1, H1-0, H1-2, H1-4, H2AC6, H2AZ1, H2BC1, H2BC12, H2BC17, H2BC26, H2BC5, H3-7, H3C15, H4C1, HACD3, HACL1, HACL2, HADH, HADHA, HADHB, HAGH, HARS2, HAX1, HBA2, HBB, HCCS, HDDC2, HDHD3, HDHD5, HDLBP, HEBP1, HERC2, HEXB, HIBADH, HIBCH, HIGD2A, HINT1, HINT2, HINT3, HIP1, HIP1R, HK1, HK2, HLA-A, HLA-B, HLA-C, HMGB2, HMOX2, HNRNPA0, HNRNPA1, HNRNPA2B1, HNRNPA3, HNRNPC, HNRNPD, HNRNPDL, HNRNPF, HNRNPH1, HNRNPH3, HNRNPK, HNRNPL, HNRNPM, HNRNPR, HNRNPU, HP1BP3, HPRT1, HPSE, HS2ST1, HSCB, HSD17B10, HSD17B4, HSD17B8, HSDL2, HSP90AA1, HSP90AB1, HSP90B1, HSPA1B, HSPA4, HSPA5, HSPA8, HSPA9, HSPB1, HSPD1, HSPE1, HTRA2, HYOU1, IARS2, IBA57, IDH2, IDH3A, IDH3B, IDH3G, IGF1R, IGF2BP1, IGF2BP2, IGF2BP3, IGSF8, IKBIP, ILF2, ILF3, ILK, IMMP2L, IMMT, IMPDH2, INA, IQGAP1, IRAK1, IRS4, ISCA1, ISCA2, ISCU, ISOC2, ITGA6, ITGB1, ITIH3, ITPR3, ITPRID2, ITSN1, IVD, JAGN1, JPH1, JPT1, JPT2, JUP, KARS1, KDM3B, KGD4, KHDRBS1, KHSRP, KIAA1191, KIAA2013, KIF1B, KIF23, KIF2A, KIF4A, KIF5B, KIRREL1, KLC2, KPNA2, KPNA3, KPNA4, KPNA6, KPNB1, KRAS, KRT1, KRT10, KRT18, KRT19, KRT2, KRT5, KRT6A, KRT8, KRT9, KTN1, KYAT3, L2HGDH, LACTB, LAMA3, LAMA5, LAMB1, LAMC1, LAMP1, LAMP2, LAMTOR1, LAMTOR4, LAP3, LARP6, LARS1, LARS2, LBR, LCP1, LDHA, LDHB, LEMD2, LETM1, LGALS3BP, LGMN, LIMA1, LIN7C, LLGL1, LMAN1, LMAN2, LMNA, LMNB1, LMNB2, LMO7, LNPK, LOC102724023, LOC102724594, LONP1, LPCAT1, LRCH4, LRFN1, LRPAP1, LRPPRC, LRRC47, LRRC59, LSAMP, LSM12, LSM14A, LSM3, LSR, LSS, LTF, LUC7L2, LUZP1, LYPLAL1, LYRM1, LYRM2, LYRM4, LYRM7, MACF1, MACROD1, MACROH2A1, MAGED2, MAIP1, MAN1A1, MAN2B1, MANF, MAOA, MAP1B, MAP4, MAP4K4, MAP7D1, MAPK3, MAPRE1, MARCHF5, MARCKS, MARCKSL1, MARK3, MARS2, MARVELD3, MATR3, MAVS, MBLAC2, MBNL1, MCAM, MCAT, MCCC1, MCCC2, MCEE, MCL1, MCM2, MCM3, MCM6, MCRIP2, MDH1, MDH2, ME2, MECR, MEGF8, MESD, METTL15, METTL17, MFF, MFN2, MGME1, MIA3, MICOS10, MICOS13, MICU1, MICU2, MIEF1, MIF, MIMS2, MIPEP, MIX23, MLEC, MMAB, MMGT1, MMUT, MOGS, MPP1, MPP2, MPP7, MPRIP, MPST, MPZL1, MRE11, MRM1, MRM2, MRM3, MRPL1, MRPL10, MRPL11, MRPL12, MRPL13, MRPL14, MRPL15, MRPL16, MRPL17, MRPL18, MRPL19, MRPL2, MRPL20, MRPL21, MRPL22, MRPL23, MRPL24, MRPL27, MRPL28, MRPL3, MRPL30, MRPL32, MRPL33, MRPL34, MRPL35, MRPL36, MRPL37, MRPL38, MRPL39, MRPL4, MRPL40, MRPL41, MRPL42, MRPL43, MRPL44, MRPL45, MRPL46, MRPL47, MRPL48, MRPL49, MRPL50, MRPL51, MRPL52, MRPL53, MRPL55, MRPL57, MRPL58, MRPL9, MRPS10, MRPS11, MRPS12, MRPS14, MRPS15, MRPS16, MRPS17, MRPS18A, MRPS18B, MRPS18C, MRPS2, MRPS21, MRPS22, MRPS23, MRPS24, MRPS25, MRPS26, MRPS27, MRPS28, MRPS30, MRPS31, MRPS33, MRPS34, MRPS35, MRPS5, MRPS6, MRPS7, MRPS9, MRRF, MSN, MSRB2, MT-ATP8, MT-CO2, MTARC1, MTARC2, MTCH1, MTCH2, MTDH, MTERF3, MTERF4, MTFP1, MTFR1, MTFR1L, MTFR2, MTHFD1, MTHFD1L, MTHFD2, MTHFS, MTIF2, MTIF3, MTNAP1, MTPAP, MTRF1, MTRF1L, MTX1, MTX2, MTX3, MYDGF, MYH10, MYH14, MYH9, MYL12A, MYL6, MYO18A, MYO1B, MYO1C, MYO1D, MYO6, NAA10, NACA, NADK2, NAGLU, NAP1L1, NAPG, NARS2, NASP, NAT14, NCAM1, NCBP2AS2, NCLN, NDC1, NDRG1, NDRG3, NDUFA1, NDUFA10, NDUFA12, NDUFA13, NDUFA2, NDUFA3, NDUFA5, NDUFA6, NDUFA7, NDUFA8, NDUFA9, NDUFAF1, NDUFAF2, NDUFAF3, NDUFAF4, NDUFAF7, NDUFAF8, NDUFB1, NDUFB10, NDUFB11, NDUFB2, NDUFB3, NDUFB4, NDUFB6, NDUFB7, NDUFB8, NDUFB9, NDUFC2-KCTD14, NDUFS1, NDUFS2, NDUFS3, NDUFS4, NDUFS5, NDUFS6, NDUFS7, NDUFS8, NDUFV1, NDUFV2, NDUFV3, NECTIN2, NEFL, NENF, NEO1, NEU1, NFS1, NFU1, NHERF1, NHERF2, NHSL3, NID1, NIPSNAP1, NIPSNAP2, NIPSNAP3A, NLN, NLRP13, NLRX1, NME2, NME4, NME6, NNT, NOB1, NOMO1, NONO, NPM1, NPTN, NRAP, NSDHL, NSF, NSUN2, NSUN4, NT5C3A, NT5DC2, NTPCR, NUCB1, NUCB2, NUCLEOLIN, NUDC, NUDCD2, NUDT19, NUDT8, NUDT9, NUMA1, NUMB, NUP107, NUP133, NUP153, NUP155, NUP205, NUP210, NUP214, NUP35, NUP42, NUP54, NUP58, NUP62, NUP85, NUP88, NUP93, NUP98, OAT, OCIAD1, OCIAD2, OCLN, ODF2, OGDH, OPA1, OPA3, OSBPL8, OXA1L, OXCT1, OXLD1, OXNAD1, OXSR1, P3H1, P4HA1, P4HA2, P4HB, PA2G4, PABPC1, PABPC4, PACSIN2, PACSIN3, PAFAH1B3, PAICS, PAK4, PALM2AKAP2, PAM16, PARD3, PARD6G, PARK7, PARP1, PAWR, PBK, PC, PCBP1, PCBP2, PCCA, PCCB, PCK2, PCM1, PCMT1, PCNA, PCNT, PCYOX1, PDAP1, PDCD10, PDCD5, PDCD6IP, PDE12, PDF, PDHA1, PDHB, PDHX, PDIA3, PDIA4, PDIA5, PDIA6, PDK3, PDLIM1, PDLIM5, PDLIM7, PDP1, PDPR, PEBP1, PENK, PET100, PET117, PEX11B, PEX14, PEX16, PFDN1, PFDN2, PFDN6, PFKP, PFN1, PFN2, PGAM1, PGAM5, PGD, PGK1, PGM3, PGRMC1, PGRMC2, PHACTR4, PHB1, PHB2, PHGDH, PIGBOS1, PIN4, PIP4K2A, PISD, PITRM1, PKM, PKMYT1, PKN2, PKP2, PKP4, PLBD2, PLD3, PLEC, PLEKHA7, PLGRKT, PLIN3, PLK1, PLOD1, PLOD2, PLOD3, PLP2, PLPBP, PLPP6, PLS3, PLXNA1, PLXNB2, PMPCA, PMPCB, PNPT1, POC5, POGLUT3, POLB, POLDIP2, POLE, POLG, POLR2E, POLRMT, POM121C, POR, PPA1, PPA2, PPDPF, PPIA, PPIB, PPID, PPIF, PPOX, PPP1CA, PPP1R12A, PPP1R12C, PPP1R18, PPP2R1A, PPP5C, PPT1, PPTC7, PRCP, PRDX1, PRDX2, PRDX3, PRDX4, PRDX5, PRDX6, PREB, PRKAR1A, PRKAR2A, PRKCA, PRKCSH, PRKDC, PRMT5, PRRC2A, PRRC2C, PSAP, PSAT1, PSIP1, PSMA1, PSMA5, PSMA6, PSMB6, PSMC2, PSMC3, PSMC4, PSMC5, PSMD11, PSMD12, PSMD6, PSMD9, PTBP1, PTCD3, PTDSS2, PTGES2, PTGES3, PTGFRN, PTGR3, PTK7, PTMA, PTPN1, PTPN11, PTRH2, PUS1, PVR, PYCR1, PYCR2, QDPR, QSOX2, QTRT1, RAB10, RAB11A, RAB11FIP1, RAB12, RAB13, RAB1A, RAB1B, RAB21, RAB23, RAB5A, RAB5B, RAB5C, RAB6A, RAB7A, RABAC1, RABEP2, RABL3, RAC1, RAC3, RACGAP1, RACK1, RAD50, RAE1, RAI14, RALA, RAN, RANBP1, RANBP2, RANGAP1, RAP1B, RARS2, RBM14, RBM3, RBM4, RBMX, RCC1L, RCN1, RDH11, RDH13, RDH14, RDX, RECQL, RELL1, RETREG3, REXO2, RHOA, RHOB, RHOG, RHOT1, RHOT2, RIDA, RMDN1, RMDN3, RNASET2, ROMO1, RPIA, RPL10, RPL10A, RPL11, RPL12, RPL13, RPL13A, RPL14, RPL15, RPL17, RPL18, RPL18A, RPL19, RPL21, RPL22, RPL23, RPL23A, RPL24, RPL26L1, RPL27, RPL27A, RPL28, RPL29, RPL3, RPL30, RPL31, RPL32, RPL34, RPL35, RPL35A, RPL36, RPL36A, RPL37A, RPL38, RPL39, RPL4, RPL5, RPL6, RPL7, RPL7A, RPL8, RPL9, RPLP0, RPLP1, RPLP2, RPN1, RPN2, RPS10, RPS11, RPS12, RPS13, RPS14, RPS15A, RPS16, RPS17, RPS18, RPS19, RPS2, RPS20, RPS21, RPS23, RPS24, RPS25, RPS26, RPS27A, RPS27L, RPS28, RPS29, RPS3, RPS3A, RPS4X, RPS5, RPS6, RPS6KA3, RPS7, RPS8, RPS9, RPSA, RPUSD3, RRAS, RRBP1, RRP12, RTCB, RTN4IP1, RUVBL1, RUVBL2, RYR1, S100A11, SACM1L, SAMM50, SARS2, SCAMP1, SCAMP2, SCAMP3, SCAP, SCCPDH, SCFD1, SCO1, SCO2, SCP2, SCPEP1, SCRIB, SCRN1, SCUBE1, SDF2, SDF2L1, SDF4, SDHA, SDHAF1, SDHAF2, SDHAF3, SDHAF4, SDHB, SDR39U1, SEC16A, SEC22B, SEC23A, SEC24B, SEC24C, SEC61B, SEC62, SELENOO, SEPTIN11, SEPTIN3, SEPTIN6, SEPTIN7, SEPTIN8, SEPTIN9, SERBP1, SERPINH1, SETSIP, SFPQ, SFT2D3, SFXN1, SFXN2, SFXN3, SFXN4, SGSH, SGTA, SGTB, SH3GL1, SH3GLB1, SH3GLB2, SHMT2, SIRT5, SLC12A2, SLC16A1, SLC1A5, SLC25A1, SLC25A11, SLC25A12, SLC25A13, SLC25A21, SLC25A24, SLC25A3, SLC25A4, SLC25A46, SLC25A5, SLC25A6, SLC26A2, SLC27A4, SLC30A1, SLC30A9, SLC35A4, SLC39A10, SLC3A2, SLC4A7, SLC7A1, SLC7A5, SLIRP, SLMAP, SMC1A, SMC2, SMC3, SMIM10L1, SMIM13, SMIM20, SNAP23, SNAP29, SND1, SNRNP70, SNRPA1, SNRPD1, SNRPD2, SNRPD3, SNRPN, SNTB1, SNTB2, SNX12, SNX2, SNX3, SNX5, SNX6, SOD1, SOD2, SPAG9, SPART, SPCS2, SPINT2, SPPL2A, SPRY3, SPRYD4, SPTAN1, SPTBN1, SPTBN2, SQOR, SRM, SRP14, SRP54, SRP9, SRPK1, SRPRA, SRPRB, SRRM2, SRRT, SRSF2, SRSF3, SRSF5, SRSF7, SRSF9, SSBP1, SSR2, SSR4, STARD7, STIM1, STIP1, STK24, STMN1, STOM, STOML2, STT3A, STT3B, STUB1, STX17, STX4, STX7, STXBP1, STXBP2, STXBP3, SUCLA2, SUCLG1, SUCLG2, SUGT1, SUMF2, SUMO1, SUPV3L1, SURF1, SUSD5, SVIL, SYNCRIP, SYNGR2, SYNJ2BP-COX16, TACO1, TAGLN2, TAMM41, TAP1, TAP2, TAPBP, TARS1, TARS2, TBCA, TBCB, TBL2, TCOF1, TCP1, TDRKH, TECR, TES, TEX264, TFAM, TFB1M, TFG, TFRC, THEM4, THEM6, THNSL1, TIMCC, TIMM10, TIMM10B, TIMM13, TIMM17B, TIMM23, TIMM29, TIMM44, TIMM50, TIMM8A, TIMM8B, TIMM9, TIMMDC1, TJP1, TJP2, TKFC, TKT, TLN1, TM9SF3, TMCO1, TMED10, TMED7-TICAM2, TMED9, TMEM109, TMEM11, TMEM126A, TMEM160, TMEM177, TMEM245, TMEM263, TMEM43, TMEM65, TMEM9, TMLHE, TMOD3, TMPO, TMSB10, TMTC3, TMUB1, TMX1, TMX3, TOMM20, TOMM22, TOMM34, TOMM40, TOMM5, TOMM6, TOMM7, TOMM70, TOP3A, TOR1AIP1, TP53, TPD52L2, TPI1, TPM1, TPM3, TPM4, TPP1, TRA2B, TRABD, TRAP1, TRIAP1, TRIM28, TRIP6, TRMT1, TRMT10C, TRMT112, TRMT61B, TRUB1, TSFM, TSPAN3, TST, TSTD1, TTC19, TUBA1B, TUBB, TUBB2B, TUBB4A, TUBB4B, TUBB6, TUFM, TWF1, TXN2, TXNDC12, TXNDC5, TXNRD2, TYSND1, UBA1, UBA2, UBA52, UBAP2L, UBE2J2, UBE2M, UBE2V1, UBE2V2, UBQLN1, UBQLN2, UBXN4, UCHL1, UFL1, UGGT1, UNC13B, UQCC2, UQCC6, UQCRB, UQCRC1, UQCRC2, UQCRFS1, UQCRH, UQCRQ, UTRN, UXS1, VAMP3, VAMP8, VAPA, VAPB, VARS1, VARS2, VAT1, VBP1, VCL, VCP, VDAC1, VDAC2, VDAC3, VIM, VPS4B, VTA1, VTN, VWA8, WARS1, WARS2, WDR1, WDR5, XPNPEP3, XRCC5, XRCC6, XRN2, YARS1, YARS2, YBEY, YBX1, YIF1A, YIPF3, YIPF5, YME1L1, YWHAB, YWHAE, YWHAG, YWHAH, YWHAQ, YWHAZ, ZC3HAV1, ZFPL1, ZYX
